Paper: PMC11052615
Source: Rummagene, which extracts columns of genes from supplementary tables. Genes are given as human symbols even where the study used another organism, and not in the table's order.

Column: OpenVetJ-14-866.nxml-Table_4-Genotype
Genes (6): BAG6 MSH5 PRB3 GPANK1 C6orf47 CLIC1
